Paper: PMC10846409
Gene lists read by software from the paper's tables and supplementary files (Rummagene). Names were converted to human gene symbols, whatever the organism studied; row order is not kept.

Column: mmc1.docx-0-gene
Genes (10): BMP2, IL10, IL4, IL6, JAK1, MMP9, PECAM1, STAT3, STAT6, VEGFA
